Gene lists read by software from the paper's tables and supplementary files (Rummagene). Names were converted to human gene symbols, whatever the organism studied; row order is not kept.

Genes (84): ANKRD1, APOBEC3F, AURKA, BTNL8, CATSPER4, CCL28, CCN1, CD2AP, CECR2, CENPH, CHMP4C, CHRNA9, CTSV, CXCL12, CXCR2, DIAPH3, DTL, EMP2, ETS1, EZR, F2RL1, FANCA, FGF4, FGFR4, FLT3LG, FOXO1, FZD5, GAL, GFAP, GRHL2, H1-5, HELB, HFE, HHEX, HLA-DRA, HLA-DRB1, ICAM1, IL15RA, IL17C, IL4R, IL6, ITGA1, ITGA2, ITGAM, KDF1, KDR, KIF14, KIF15, KIF18B, KIFC1, LBP, LHCGR, LLGL2, NANOG, NCAPH, P2RX2, PERP, PIK3R6, RSPO1, S100A11, SACK1D, SCNN1G, SDC4, SFRP1, SFRP2, SIPA1, SLC16A1, SLC1A5, SPINT1, TACSTD2, TBX3, TBXT, TEX15, TIE1, TJP3, TNFRSF1B, TRDN, TRIM38, TRPV4, UACA, WNT3A, XKR8, YAP1, ZFP36
Column: mmc2.xlsx-Table_S1B-Unnamed_120

Genes (88): ADM2, ALX1, ANKRD1, ARAP1, AURKA, BRIP1, CCN1, CENPN, CHST4, CXCL12, CXCL6, CXCR2, DDX39B, DSG2, E2F1, ELF3, EMP2, EPAS1, EPCAM, ERBB2, ETS1, FANCD2, FBLN1, FERMT1, FGF4, FGFR4, FLNA, FLT3LG, FOLR1, FOXD1, FOXO1, FZD5, GATA6, GCGR, GJA1, GPSM3, GRHL2, HCK, HHEX, HLA-DRB1, HLA-DRB5, HMGA1, HVCN1, ICAM1, ICAM2, IKZF3, IL18, IL2RB, IL4R, IL6, ITGA2, ITGA5, ITGAX, KDF1, KDR, KIF4A, KIFC1, LCK, M1AP, MARVELD1, MARVELD3, MYOCD, PIK3R6, RAB25, RPL3L, S100A1, SACK1D, SFRP1, SFRP2, SGO2, SIGIRR, SKA1, SLC2A3, SMO, STRA6, TCF7L1, TCIRG1, TEAD4, TERT, TK1, TNFRSF12A, TRIM25, TTK, TWIST2, UBE2C, VCL, WNT3A, XIRP2
Column: mmc2.xlsx-Table_S1B-Unnamed_121

Genes (87): ANKRD1, ARHGAP40, ARHGEF16, C1RL, C1orf210, CARD11, CD248, CD2AP, CHAF1A, CHP2, CRIPTO, CTSZ, CXCL12, CXCL6, DBF4, DOCK5, DSP, EPHA1, ERBB3, EVPL, FBN2, FGF19, FGFR4, FLNA, FOLR1, FOXA2, FOXD1, FZD5, GJA1, GLI1, GTSE1, HCK, HLA-DMA, HLA-DRB1, HLA-G, HPSE, HSPA2, ICAM3, ID1, IDO1, IKZF3, IL18, IL4R, IL6, IRF4, ITGA5, ITGAD, KDF1, KIF15, KNL1, LCK, LCP1, LIF, MCM8, MEI4, MIS18BP1, MYO18B, NCAPG, NECTIN4, PHLDB2, PLAC8, PLXND1, PROCR, PRRX2, REST, RHBG, RNF212, RSPO1, RYR1, S100A10, SDC4, SERPINB3, SFRP1, SFRP2, SGO2, SLC26A6, SLC2A4, STIL, TBX3, TEAD3, TLR2, TNFRSF12A, TRIM15, TRPV4, VIL1, WNT3A, ZWINT
Column: mmc2.xlsx-Table_S1B-Unnamed_122

Genes (81): APLF, BORA, CCDC77, CENPW, CLEC7A, CXCL5, CXCL6, CXCR2, DOCK8, ECT2, ERBB2, F2RL1, FBLN1, FBN2, FERMT1, FGFBP1, FLNA, FLT1, FLT3LG, FOSL1, FOXD1, FOXM1, FOXO1, FZD5, GFAP, GJA5, GLI1, H2AZ1, HCLS1, HERC5, HLA-DOA, HLA-DRB5, HTATIP2, ICAM1, ICAM4, IKZF3, IL6, IRF4, IRF6, ITGAM, KDR, KIF11, KLK7, KLKB1, KRT17, LCK, LGR6, LIF, PDPN, PIK3R6, PPP1R13L, PRRX2, RAD51AP1, RCC2, RCSD1, S100A10, SACK1D, SERPINB4, SFRP2, SGO2, SLC34A2, SMO, SNAI1, SYCP1, SYK, TBX6, TCF15, TEK, TEX15, TK1, TOM1L1, TPX2, TRIM25, TRIM54, TULP1, WDHD1, WEE1, WNT3A, XKR8, YAP1, ZC3HAV1
Column: mmc2.xlsx-Table_S1B-Unnamed_123

Genes (88): AFAP1L1, ALX1, APOBEC3G, AURKA, B4GALT1, BAIAP2L1, CARD11, CCDC141, CCL26, CD2AP, CEP152, COBL, CXCL5, DIAPH3, DOCK8, DPP4, E2F1, EMP2, EPHA1, ERBB2, ERBB3, FBLN1, FBLN2, FLNA, FLT1, FOXO1, GAL, GINS4, GPC3, H1-3, HFE, HLA-DPA1, HLA-G, HPSE, HTATIP2, HVCN1, ID3, IL15RA, IL18, IL4R, IRAK3, ITGA2, ITGA5, ITGAX, KDR, KIF11, KIFC1, KLKB1, KRT8, LCK, LCP1, LHCGR, LIF, LYN, MBNL3, MCM10, MIS18BP1, MNS1, P2RX2, PIK3R6, POLQ, PPP1R1B, PRSS8, RRAS, SACK1H, SALL4, SEMG1, SERPINB3, SFRP1, SFRP2, SGO2, SHC1, SLC7A2, SMC4, SOX17, STIL, SYCP1, TBX3, TBXT, TERF1, TERT, TESK2, TRDN, TRIM38, TULP2, WNT16, YAP1, ZC3HAV1
Column: mmc2.xlsx-Table_S1B-Unnamed_124

Genes (85): ANKRD1, APOBEC3C, ARHGAP11B, B4GALT1, CALR3, CBX2, CCN1, CENPU, CENPW, CHEK2, CLEC7A, CMTM7, COBL, COL14A1, CXCL12, DEPDC1B, EGLN3, EHD4, ELMO3, EML3, EPHB4, ERBB3, ETS1, F2RL1, FBLN2, FCGR2A, FES, FGF4, FLT1, FLT3LG, FOSL1, FOXA2, GIP, GPC4, HLA-DPB1, HMGA1, HPN, HTATIP2, IDO1, IKZF3, IL15RA, IL2RB, IL6, ITGA5, ITGAD, ITGB4, ITPR2, KIF11, KIFC1, KLK6, KNL1, KRT18, LBP, LCP1, LOXL2, LTBR, LYN, M1AP, MYL9, NANOG, NCAPG, NCAPH, NCCRP1, PLK4, REST, RRM2, SDC4, SERPINB3, SFN, SFRP1, SFRP2, SIX1, SLC15A1, SLCO6A1, SOX15, SPINT1, STIL, SYNE4, TBC1D1, TCF15, TNFRSF1B, TRIM15, TRIM25, TWIST2, WNT16
Column: mmc2.xlsx-Table_S1B-Unnamed_125

Genes (80): ADAMTS20, APOBEC3G, CCDC141, CD177, CDCA7, CECR2, CIDEB, CRIP3, CXCL12, CXCR2, CYP11A1, DBF4, DSN1, E2F1, ECT2, EPHA1, ERBB2, ETS1, FBXO43, FGF4, FGFR4, FLT3LG, FOLR1, FOXO1, FZD5, GATA6, GJA1, GRHL2, H1-5, HCK, HLA-DQA1, HMGA1, HPN, HSPA1A, ICOSLG, IFITM3, IL18, IL4R, IL6, INPP5D, IRF4, ITGAM, ITPR2, ITPR3, KIF2C, KIFC1, KNL1, LBP, LCK, LCN2, LIF, LYN, M1AP, MND1, MYL9, NLRP2, RARG, RPL36A, S100A1, SFN, SFRP1, SFRP2, SHC1, SIX1, SIX4, SLC16A1, SLC1A5, SOD3, SPAG5, SPN, TBXA2R, TEK, TESK2, TGFBR2, TRIM6, TTK, UBE2C, VCL, WNT3A, ZMYND15
Column: mmc2.xlsx-Table_S1B-Unnamed_126

Genes (81): BNIPL, CECR2, CLEC1A, CXCL12, CXCL6, CXCR2, DDX60, DOCK8, ELL3, ERBB3, EZR, FANCA, FBLN1, FES, FGFR4, FLT1, FOSL1, FOXA3, GAL, GATA6, GFAP, GJA4, GLI1, GRHL2, HEY2, HJURP, HLA-DQB1, HMGA1, HSPA1A, HTATIP2, IDO1, IKZF3, IL17C, IL18, IL23A, IL6, IRF4, ITGA5, ITGAX, ITPR3, KCNG3, KDR, KIF15, KIF2C, KNL1, LCK, LCP1, LIF, LLGL2, LYN, MYL12A, MYOCD, NLRP2, P2RX2, PDPN, PLAAT4, PLAC8, PLXND1, PTGS1, RAB25, SEMG1, SERPINB4, SFRP1, SFRP2, SIX1, SLC2A3, SOX17, STIL, TACSTD2, TBXA2R, TCIRG1, TERT, TESK2, TFAP2C, TGFBR3, TRIM6, USH1C, VASP, VIL1, WNT3A, ZNF280A
Column: mmc2.xlsx-Table_S1B-Unnamed_127

Genes (82): ABI3, ANGPTL4, ANKRD1, CD300A, CENPI, CRIP3, CXCL5, CXCL6, DDX60, DOCK8, E2F1, ECT2, ELL3, ELMO3, EPCAM, EPHB4, EZR, FANCA, FANCD2, FBLN1, FCGR2A, FES, FLT1, FLT3LG, FOSL1, FOXD1, FZD5, GJA5, H2AZ1, HMGA2, HNF4G, HPSE, HTR7, ICAM1, IL18, IL23A, INPP5D, ITGAD, ITGAM, ITIH5, KCNN2, KRT19, LOXL2, LTBR, LYN, M1AP, PDPN, PIM2, PTK6, RAB25, RCC2, RNF135, RNF212, SBK2, SBSPON, SDC4, SFRP2, SHC1, SIM1, SIX4, SLC16A1, SLC2A4, SLC52A3, SLCO2A1, SPATA31C1, STIL, SYK, TCIRG1, TEAD4, TEK, TFPI2, TGFBR2, TGIF1, TRIM38, TRIM6, TWIST2, VASP, VAV1, WNT3A, YAP1, ZC3HAV1, ZWINT
Column: mmc2.xlsx-Table_S1B-Unnamed_128

Genes (77): ALX1, ANKRD1, APLF, ARAP3, ARHGEF5, AURKA, C1RL, CDCA7, CDCA8, COL18A1, CRIPTO, CXCL12, ELL3, ERBB2, ERG, ERN2, FANCD2, FCGR2A, FES, FGF4, FOXD1, FOXM1, FREM2, FZD5, GIP, GJA1, GPC3, HLA-DRA, HTATIP2, HVCN1, ID1, IDO1, IRF4, IRF6, IRF8, ITGA2, ITGAM, KDR, KIF2C, KLKB1, LBP, LCAT, LCK, LIF, NLRP10, NMRK2, NPFFR2, PDPN, PHLDB2, REST, RRM2, SCN4A, SDC4, SFRP1, SHC1, SIX1, SKA1, SKA3, SLC22A2, SMAD6, SMO, STIL, TEAD3, TERF1, TEX15, TGFBR3, TPX2, TYMS, UBE2C, USP44, VCL, VIL1, VWF, WDHD1, WNT3A, ZC3H12A, ZNF296
Column: mmc2.xlsx-Table_S1B-Unnamed_129

Genes (77): ADM2, ARAP1, ARHGEF39, ARID3B, BAIAP2L1, BNIPL, CARD11, CEP152, COL18A1, CXCL12, ECSCR, ELL3, ERBB3, ERN2, EZR, F11R, F2RL1, FGFR4, FOXD1, FOXM1, FOXO1, GINS2, GIP, GJA1, GMNN, H1-3, HDAC1, HEY2, HLA-DRB1, HMGA2, ICAM1, ID3, IFI30, IL23A, INPP5D, ITGA2, ITGA5, ITGAX, KIF11, LBP, LDHA, LIF, LIN28A, LLGL2, LTBR, LYN, MAD2L1, MEI4, NCAPH, NECTIN4, NID2, NLRP2, NRK, PDPN, PPP1R13L, RGL3, SACK1D, SCN5A, SEMG1, SFRP1, SFRP2, SIM1, SIX1, SLC16A1, SLC7A2, SMO, SNAI1, SP110, SPN, TACSTD2, TBXA2R, TEAD4, TEK, TERF1, UCP2, WNT3A, YAP1
Column: mmc2.xlsx-Table_S1B-Unnamed_130

Genes (80): ABI3, ALX1, ANGPTL4, ASF1B, ATP2C2, CARD11, CCL26, CEP152, COBL, CXCL6, DOCK8, E2F8, ELL3, FBLN1, FES, FGF23, FGF4, FLNA, FLT1, FOLR1, FOSL1, FOXO1, FZD5, GAL, GFAP, GJA1, GPC3, GPSM3, GPX2, H1-5, HCK, HEY2, HLA-DRB5, HSD11B2, HSPG2, ICAM1, ICAM2, IKZF3, IL23A, IL4R, IRF4, IRF8, ITGAM, KDR, KIFC1, KLF1, LHCGR, LOXL2, LYN, NCAPH, NDC80, NID2, NLRP2, P2RX2, PHLDB2, PRDM14, REEP4, RRAS, SCNN1B, SEMG1, SFRP1, SGO2, SIX1, SKA3, SLC15A1, SMO, SNAI1, SYK, TACSTD2, TERT, TFAP2C, TGFBR2, TGFBR3, TLR3, TP73, TRAIP, UGT3A2, VAMP5, WNT3A, ZFP36
Column: mmc2.xlsx-Table_S1B-Unnamed_131

Genes (72): ABRAXAS1, ANKRD1, BCAM, CD177, CD248, CDT1, CHTF18, CIDEB, CXCL5, DDX60, EBI3, EPCAM, ERBB2, ERG, ETS1, F2RL1, FES, FGF19, FGFR4, FLNA, FLT1, FLT3LG, FOXO1, GJA3, GLI1, GRB7, H2AZ1, HCLS1, HELLS, HLA-G, HSD11B2, HSPA2, HTR3A, ICAM3, ID1, IL23A, IL6, ITGAM, ITPR2, KDR, LAMC1, LYN, MAD2L1, MICA, MYOCD, P2RX2, PERP, PLAC8, PLK4, PROCR, RCC2, REEP4, RFWD3, SFRP1, SFRP2, SLC16A1, SMAD6, SMO, SNAI1, SP110, SPINT1, TACSTD2, TAGLN, TBXT, TESK2, TGFBR2, TGIF1, TK1, TNNC1, TRDN, WNT3A, ZWINT
Column: mmc2.xlsx-Table_S1B-Unnamed_132

Genes (70): ACAA2, AJUBA, ANKRD1, B4GALT1, CCL26, CDCA7, CENPI, CEP55, CHEK2, CHP2, CIDEB, CLEC7A, CLSPN, CXCL12, CXCL6, DDX39B, DOCK8, EHD4, ELL3, ERBB3, ETS1, FCGR2A, FEN1, FERMT1, FOLR1, GATA6, GFAP, GPC3, HDAC1, HTR7, ICAM1, ICAM4, IL17RC, IL4R, ITPR2, ITPR3, KIF2C, LCK, LY75, NECTIN4, NID2, NRK, ORC6, P2RX2, PERP, PHLDB2, PIM2, PPP1R1B, QPRT, RAB13, RAB25, RNF135, RTKN, SFRP1, SFRP2, SLC38A5, SMAD6, SMO, SNAI1, SPINT1, STRA6, SYNE4, TEX19, TGFBR3, TLR2, TNNT2, TOP2A, WDHD1, ZC3H12A, ZC3HAV1
Column: mmc2.xlsx-Table_S1B-Unnamed_133

Genes (68): AJUBA, APLF, ARID3B, AURKA, BNIPL, CARD11, CDCA5, CECR2, CHP2, CNFN, CXCL12, CXCL5, DEPDC1B, DMRTA1, DOCK8, EHD4, EPCAM, ESCO2, FANCA, FBXO43, FLNA, FOXM1, FPR2, FZD5, GATA6, GCGR, GPX2, H1-3, HDAC1, ICAM1, ID1, IFITM3, IKZF3, IL18, IL6, ITGA1, ITPR3, KIF11, LBP, LCP1, MICA, MYO18B, OIP5, PLAC8, POLR3G, PROK2, PUS1, RARG, RCC2, RRAS, SFRP1, SFRP2, SHC1, SIX4, SLCO2A1, SMO, SYK, TACC3, TEK, TFPI2, TGIF1, TNNT2, TPX2, TRAF5, TRAIP, TREX2, TUBA4A, WIF1
Column: mmc2.xlsx-Table_S1B-Unnamed_134

Genes (68): ARAP1, ARHGAP45, ARHGEF16, CARD11, CHEK2, CRIP3, DSG2, ETS1, FBLN1, FERMT1, FOXO1, FPR2, FZD5, GATA6, GJA1, HELLS, HEY2, HHEX, HLA-DPA1, HMGA1, IKZF3, IL15RA, IL17RC, IL23A, IL4R, IRF8, ITGA2, KIF20A, KIFC1, KLF1, LCK, LIF, LYN, MYO5C, MYOCD, PABPC1L, PDPN, PLK4, PLXND1, RREB1, S100A10, SDC4, SERPINB4, SFRP2, SHC1, SHCBP1, SHMT1, SIX1, SIX4, SKA1, SLC22A2, SLC7A8, SMO, SNAI1, SPN, STRA6, SYDE1, TBXA2R, TEK, TIE1, TNFRSF12A, TOP2A, TRIM25, TRIM38, UNG, WNT3A, ZC3HAV1, ZMYND15
Column: mmc2.xlsx-Table_S1B-Unnamed_135

Genes (70): ANKRD1, ARHGEF16, AURKA, CARD11, CCDC141, CIDEB, CLSPN, CXCL12, DEPDC1, DEPDC1B, DSP, EME1, EMP2, EVA1A, F2RL1, FANCI, FERMT1, FES, FOSL1, FOXM1, GLI1, GNGT2, H1-5, HHEX, HLA-DPB1, HMX2, HSPA2, HTATIP2, ID3, IDO1, ITGA5, ITGAX, LCP1, LEFTY2, LRIG3, LTBR, LYN, MEDAG, NDC80, NLRP10, PLXND1, POLR3G, RNF135, RTKN, SACK1H, SEMG1, SERPINB3, SFN, SFRP2, SHC1, SIX4, SLC26A6, SLC34A2, SNAI1, SPN, SSTR5, TACSTD2, TBX3, TERF1, TEX15, TJP3, TK1, TMBIM1, TOP2A, TP73, TPM2, TRIM15, TRIM25, VAV1, ZC3H12A
Column: mmc2.xlsx-Table_S1B-Unnamed_136

Genes (69): ANKRD1, B4GALT1, CCL26, CCN1, CD300A, CENPN, CHMP4C, CHP2, CIDEB, CLEC6A, CNMD, CRIP3, CXCL1, DEPDC1B, EMP3, EPCAM, FES, FOXA2, FOXO1, FZD5, GATA6, GCNT1, GJC1, HASPIN, HELLS, HEY2, HPSE, HPSE2, HTATIP2, HTRA4, ICOSLG, IDO1, IFI30, IL18, IL23A, IL4R, IRAK3, IRF4, ITGB4, KIAA1217, LIF, LSR, LYN, OIP5, PLAC8, PRDM14, RBPMS, SEMG1, SFRP1, SHC1, SIPA1, SIT1, SIX1, SIX4, SLC7A2, SNAI1, STIL, SYK, TACSTD2, TEAD4, TESK2, TLR2, TMBIM1, TP73, TUBB6, VAMP5, VCL, XRCC2, YAP1
Column: mmc2.xlsx-Table_S1B-Unnamed_137

Genes (65): ADAMTS20, AJUBA, ARAP3, AURKA, B4GALT1, CENPH, CIDEB, COBL, EMX1, EPCAM, FGF4, FLNA, FZD5, GATA6, GJA1, GPSM3, GPX8, H2AZ1, HAPLN3, HCLS1, HELLS, HES3, HEY2, HMGA1, HMGA2, HMX2, HPSE, IL23A, IL6, INPP5D, ITGAX, LBP, LYN, MCM8, NLRP10, ORC6, PDPN, PERP, PHLDB2, PIM2, PLK4, PUS1, RSPO1, SEMG1, SFRP2, SH3BP1, SIPA1, SIX1, SIX4, SLC2A4, SOX15, SOX17, SPATA31E1, SPN, ST14, TACC3, TEK, TLR3, TMC1, TNFRSF12A, TRIM25, TULP1, VWF, WNT16, WNT3A
Column: mmc2.xlsx-Table_S1B-Unnamed_138

Genes (67): APOBEC3F, APOBEC3G, ARHGAP30, ARHGEF16, AURKA, B4GALT1, CENPK, CHEK2, CLEC4D, CRIPTO, DOCK5, EAF2, ECSCR, ELL3, EME1, EPCAM, ERN2, EVA1A, FGF4, FGFR4, FOLR1, FOXA2, FOXI2, GATA6, HDAC1, HERC5, HPN, HPSE, HVCN1, ICAM1, IDO1, IL18, IL23A, KCP, KIF18B, KLK8, LCK, MAD2L1, MYL12A, NCAPG, NECTIN4, NLRP10, ORC6, PERP, PPP1R1B, PROCR, REST, RSPO1, SDC4, SFN, SFRP1, SGO2, SKA1, SLC16A12, SLC38A5, SLC5A5, SMO, SOD3, SOX15, SPAG5, ST14, TEK, TERT, TNNT2, TOP2A, TTK, WNT3A
Column: mmc2.xlsx-Table_S1B-Unnamed_139

Genes (67): ACAA2, ANKRD1, APLF, AURKA, B4GALT1, BORA, CARD11, CD2AP, CDHR4, CLRN1, COBL, CXCL12, CXCL6, DDX60, EAF2, ECSCR, ELL3, EPHA1, FBLN1, FES, FOXA3, FZD5, GCGR, GFAP, GJA5, GPSM3, GRB7, GTSE1, HCK, HDAC1, HMGA1, HPN, HPSE, IRF4, ITGB4, KDR, KIF11, KIF4A, KLF1, KLKB1, LIF, LSR, MYL12A, NLRP2, NRK, PDPN, PIK3R6, RCC2, SFRP2, SHC1, SLC16A1, SLC52A3, SMARCD2, SPINK1, SPN, TBX6, TEK, TERT, TLR2, TMBIM1, TNFAIP6, TNNT2, TOP2A, TP73, TRIM25, YAP1, ZBTB7B
Column: mmc2.xlsx-Table_S1B-Unnamed_140

Genes (68): ADAMTS20, ARAP1, ARID3B, ASF1B, AURKA, B4GALT1, CARD11, CARD6, CLEC4D, CRIPTO, CXCL12, CXCL5, DIAPH3, ECSCR, ERBB2, EZR, FGF23, FGF4, GATA6, GFAP, GIP, GJA1, GPSM3, HCLS1, HDAC1, HHEX, HSPA1A, HTATIP2, IDO1, IL23A, ITGA1, ITGAX, KDF1, KIFC1, LBP, LPAR3, LYN, MCM8, MYL9, MYO18B, MYOCD, NLRP2, NPFFR2, NRK, NUSAP1, OIP5, P2RX2, PDPN, PLXND1, PROK2, RNF135, SGO2, SHMT1, SKA1, SMARCD2, SMO, SNAI1, SPINK2, ST14, TBX3, TGFBI, TGFBR3, TLR3, TNFRSF1B, TRIM15, TTK, TYMS, USH1C
Column: mmc2.xlsx-Table_S1B-Unnamed_141

Genes (63): AJUBA, ANKRD1, APOBEC3F, ARHGEF5, AURKA, B4GALT1, CARD11, CARD6, CHEK2, CHMP4C, CHTF18, CLEC4D, COL18A1, DTL, E2F8, ERBB3, FCGR2A, FGF4, FGFR4, GIP, GJA1, GJA4, GPC3, GULP1, HAPLN3, HCK, HSPA1A, HSPA2, HSPG2, HVCN1, ID1, IL2RB, ITGA2, KIF2C, KIFC1, KLF1, KNL1, KRT8, LYN, NCAPG, NR6A1, PREX2, RAB17, REEP4, SFN, SHC1, SLC34A2, SMO, SNAI1, SPINK1, SPINT1, SPN, SSTR5, TBC1D1, TEK, TGFBR2, TGIF2, TP73, TRIM38, TTK, UCMA, UNG, WNT3A
Column: mmc2.xlsx-Table_S1B-Unnamed_142

Genes (59): ACAA2, ADAMTS16, ANKRD1, BRIP1, CARD11, CCN1, CENPI, CHP2, CLEC6A, CLSPN, COL27A1, DBF4, ECSCR, FOXO1, FZD5, GAL, GJA1, GJA4, GJA5, GUCA1A, HAPLN3, HCLS1, HELLS, HFE, HLA-DMA, HMX2, HSPA1A, HSPA2, IFITM2, IFITM3, IL23A, IL4R, ITGA5, KLK8, KNL1, KRT19, LCK, LIF, PIK3R5, PRDM14, SALL4, SDC4, SEMG1, SFN, SIPA1, SIT1, SIX4, SNAI1, SOX17, SPINK2, SPN, STIL, TBX3, TERT, TGFBR3, TRIM54, TUBA1C, TUBA4A, VAV1
Column: mmc2.xlsx-Table_S1B-Unnamed_143

Genes (59): APELA, APLF, CARD11, CD2AP, CENPK, CHP2, COL18A1, CXCL12, DEPDC1B, DMRTA1, DPPA3, ERN2, FGF23, FLNA, FOSL1, FOXM1, FRAT2, GINS3, GJA5, GLI1, GPC3, HCK, HEYL, HLA-DMA, HLA-DQA1, ID1, IL17C, IL6, IRAK3, KIF15, LBP, LCP1, MIS18BP1, NANOG, NLRP10, NLRP2, NRK, ORC6, PIM2, POLQ, SEMG1, SERPINB3, SLC2A4, SOX15, SPINT1, SPN, ST14, STXBP2, SYK, TBX3, TEK, TLR3, TPX2, TRIM15, TSPYL5, TWIST2, TYMS, UGT3A1, VIL1
Column: mmc2.xlsx-Table_S1B-Unnamed_144

Genes (58): CARD6, CENPW, CHEK2, COBL, CXCR2, DDX60, EAF2, ETS1, FLT3LG, FOXA2, FOXO1, GATA6, GC, GLI1, GPC3, GULP1, HAUS8, HDAC1, HLA-DRA, HLA-G, HMGA2, ICAM1, ID3, IL23A, ILDR1, KIF2C, KRT8, LCAT, LCK, LEFTY2, LHCGR, LIF, LYN, MYH14, MYOCD, OIP5, PABPC1L, PERP, PIM2, PRDM14, PUS1, SACK1D, SCN5A, SFRP1, SLC15A1, SLC16A12, SLC5A5, SMO, SPAG5, SPN, SYDE1, SYK, TEAD4, TERF1, TIE1, TNFAIP6, TTK, TWIST2
Column: mmc2.xlsx-Table_S1B-Unnamed_145

Genes (62): ADAMTS16, AJUBA, CARD11, CDC42BPG, CDCA5, CENPH, CKAP2L, CLEC6A, CRIPTO, DPPA4, FOXO1, FPR2, GC, GCNT1, HAPLN4, HAUS8, HEY2, HHEX, HLA-DRB1, HMGA1, HPN, HSPA2, ICOSLG, IL15RA, IL6, KDR, KLF1, LCN2, LYN, M1AP, MICA, MNS1, NR6A1, NRK, PDPN, PERP, PIM2, PLXND1, POLR3G, SCNN1B, SFN, SFRP2, SIX4, SKA3, SLC16A1, SLC52A3, SMO, SNAI1, SPIB, SPINT1, SYDE1, SYK, TACSTD2, TBXT, TCIRG1, TEAD3, TGFBR3, TNFRSF1B, TWIST2, XRCC2, ZC3H12A, ZIC3
Column: mmc2.xlsx-Table_S1B-Unnamed_146

Genes (63): AJUBA, CARD11, CCN1, CD2AP, CHTF18, CLRN1, CLSPN, COBL, CRIPTO, CXCR2, DDX39B, DPPA3, ELF3, EPCAM, FES, FLNA, FLT1, FOLR1, FOSL1, FOXA2, GATA6, GCGR, GCNT1, HAPLN4, HPSE, HSPA2, ICOSLG, IL18, LBP, LDHA, LIF, MAD2L1, NANOG, NLRP10, NPFFR2, P2RX2, PRDM14, RBPMS, RHBDF1, RNF135, RREB1, SFRP1, SIX4, SLC16A11, SLC17A9, SMAD6, SOX15, ST14, STRA6, SYK, TACSTD2, TBX3, TBXT, TEK, TGFBR2, TLR2, TNFAIP2, TNNC2, TP73, TSPYL5, UBE2C, UGT8, WEE1
Column: mmc2.xlsx-Table_S1B-Unnamed_147

Genes (60): ANKRD1, B4GALT1, BARX1, CCL26, CGNL1, CLEC4D, CLRN1, DEPDC1B, FLT3LG, FOSL1, FOXA3, GATA6, GCNT1, GFAP, GJA1, GPX2, HCK, HJURP, HLA-DRB5, HMGA2, HPSE, IDO1, IKZF3, IL18, IL6, KIF11, LCK, MAD2L1, MARVELD2, MYOCD, NR6A1, P2RX2, PHLDB2, PIM2, PLK4, PLXND1, RINL, SCNN1G, SHC1, SHMT1, SIX4, SNAI1, SOX17, ST14, STRA6, SYNE4, TBX6, TBXA2R, TBXT, TEK, TERF1, TGFBR3, TLR3, TNNC1, TPX2, TUBA4A, TULP1, UBE2C, VASP, XRCC2
Column: mmc2.xlsx-Table_S1B-Unnamed_148

Genes (57): ANKRD1, APOL3, ARHGEF16, B4GALT1, CARD11, CENPH, CYTH4, EME1, EMX1, ETS1, FGF4, GCNT1, GFAP, GINS2, GJA4, GRB7, HPN, HPSE, HSPG2, ICOSLG, IFITM2, IL6, INPP5D, ITGA2, KIF18B, KIFC1, LCN2, LPO, LTBR, NCAPH, OIP5, PHLDB2, PLAC8, SFN, SFRP1, SFRP2, SIT1, SIX4, SMO, SOX15, SOX17, STIL, STRA6, TBX6, TBXA2R, TERF1, TERT, TGIF1, TINAGL1, TMBIM1, TNNC1, TNNT2, TP73, TWIST2, VASP, VAV1, ZC3H12A
Column: mmc2.xlsx-Table_S1B-Unnamed_149

Genes (57): AURKA, B4GALT1, CEP152, CHP2, CIDEB, CRIPTO, EAF2, EME1, FANCA, FBXO43, FGFR4, FOSL1, GIP, GJA5, GPR20, HMGA1, HPSE, HSH2D, HTATIP2, ICOSLG, ID3, IL17RC, IRF4, ITGAX, KRT8, LEFTY2, LRMDA, LTBR, LYN, MND1, MUC5B, NLRP2, PPP1R13L, RBPMS, RCC2, SFRP1, SFRP2, SIT1, SOD3, SPAG5, SPN, SSTR5, TAGLN, TBX3, TERT, TLR2, TNNT1, TP73, TRIM25, UCP2, UNG, USP18, VCL, VIL1, WNT3A, ZC3HAV1, ZWINT
Column: mmc2.xlsx-Table_S1B-Unnamed_150

Genes (60): AJUBA, APOBEC3F, ARHGAP40, AURKA, BARX1, CENPK, CHEK2, CRIPTO, CXCL6, ENO3, EZR, FREM1, GATA6, GFAP, GH2, GJB2, GLI1, GPC3, HHEX, HLA-G, HMGA2, HSD11B2, HTATIP2, IKZF3, IL23A, ITGAD, ITGB4, KDR, KIF18B, KIF4A, KRT19, LEFTY2, LYN, MCM10, MCM8, MTFP1, NRROS, P2RX2, PERP, PIM2, RCC2, REEP4, S100A11, SETSIP, SLC19A3, SMAD6, SMO, SMPDL3B, ST14, TBX3, TCF15, TEAD4, TEK, TGFBR3, TLR3, TNFRSF1B, TRIM6, UGT3A1, VIL1, XRCC2
Column: mmc2.xlsx-Table_S1B-Unnamed_151

Genes (55): AJUBA, ANO9, APELA, ASF1B, B4GALT1, CDT1, CLEC7A, CLSPN, COL18A1, CXCL5, DDX39B, DPPA3, EZR, FBLN1, FREM1, FZD5, GC, GCGR, GJA1, GJB3, GPC3, HAUS8, HSPA1A, IL17RC, IRF4, ITGA1, ITGAM, KCP, KIF4A, LEFTY2, LPO, MCOLN3, MICA, NPFFR2, NR6A1, PIM2, POLR3G, RAB17, RRM2, SFN, SFRP2, SGO2, SHC1, SIT1, SPINK1, STIL, SYK, TEK, TERF1, TGFBR3, TNNT2, TRIM54, VWF, WEE1, WIF1
Column: mmc2.xlsx-Table_S1B-Unnamed_152

Genes (55): APOBEC3G, AURKA, B4GALT1, CABP4, CBX2, CDCA5, CECR2, CENPI, COL14A1, COL18A1, CXCL1, DDX39B, DSN1, ERBB2, GCGR, GJA1, GJA5, GLI1, GRB7, HSPA2, HTATIP2, HTR7, ICAM1, IFITM3, ITGA2, ITGAX, KCNG3, KIF15, KIFC1, KLK8, LCK, LTBR, MICA, PIK3R5, PLXND1, RAB25, RASSF6, SGO2, SIX1, SIX4, SKA1, SLC16A11, SLC7A2, SOX17, SPINK1, SPINK2, STIL, TBX6, TERT, TGFBR2, TINAGL1, TRIM38, VASP, WEE1, ZIC2
Column: mmc2.xlsx-Table_S1B-Unnamed_153

Genes (55): APLF, ARHGEF16, CD248, CENPK, CNMD, CRIPTO, CXCL3, ERBB3, ERN2, FANCA, GCNT1, GIP, GLI1, GPC3, HCK, HCLS1, HEY2, HMGA1, HSPG2, ID1, ID3, ITPR2, KIF2C, KNL1, LCP1, LEFTY2, LXN, LYN, MTFP1, NLRP10, NRK, PLK4, PROK2, RASSF6, SACK1D, SDC4, SFN, SPINK2, SPINT1, STXBP2, SYK, TBX3, TBXA2R, TBXT, TEK, TINAGL1, TLR2, TLR3, TOP2A, TPX2, VIL1, WNT3A, XRCC2, YAP1, ZIC3
Column: mmc2.xlsx-Table_S1B-Unnamed_154

Genes (52): CCN1, CDT1, CHEK2, CXCL12, DPEP3, ECSCR, ERG, FAM111A, FANCD2, GATA6, GJA1, GPHA2, GRPR, HDAC1, HMGA2, HSPG2, HTR7, ICOSLG, IL23A, ITPR2, ITPR3, KCP, KDR, LAMC1, M1AP, MEDAG, MICA, NLRP2, RCC2, SALL4, SERPINB3, SLC7A8, SMARCD2, SOX17, SSTR5, STIL, SYK, TAF4B, TEAD4, TEK, TGFBR2, TGFBR3, TJP3, TLR3, TMC1, TOP2A, TRIM6, TWIST2, VWF, XRCC2, ZFP36, ZIC2
Column: mmc2.xlsx-Table_S1B-Unnamed_155

Genes (52): APLF, BARX1, CHEK2, CLEC4D, COBL, COL18A1, CRIPTO, DBF4, ELL3, FOSL1, FOXA2, FOXD1, FZD5, GC, GH2, GJB2, GLI1, GPR20, HCLS1, HEY2, ICAM1, ICOSLG, ID1, ITPR3, KIF11, LIF, LYN, MICA, MUC5B, NANOG, OCLN, PIK3R6, PRSS21, RPGRIP1, SCN5A, SIX1, SLC7A8, SOX15, SSTR5, SYNE4, TBXT, TCF15, TEAD3, TERF1, TERT, TGFBR2, TLR2, TP73, TPM2, TPX2, USP44, ZIC5
Column: mmc2.xlsx-Table_S1B-Unnamed_156

Genes (53): ANKRD1, APOBEC3C, CBX2, CCN1, CECR2, CENPN, CLSPN, CRIPTO, EPCAM, ERN2, EVPL, FES, FRAT2, GFAP, GPC3, GPSM3, H1-5, HDAC1, HELLS, HEY2, HFE, HMGA2, HSH2D, HSPA1A, ICOSLG, ID3, IRF8, ITGA2, KIFC1, LHX4, LIF, MEI4, NPFFR2, NR6A1, NRK, POLQ, RASSF6, RHBDF1, SACK1H, SEMG1, SFN, SLC19A3, SYCP1, TBC1D1, TBXT, TEAD4, TERT, TGFBI, TGFBR2, TGFBR3, TLR3, WNT3A, XRCC2
Column: mmc2.xlsx-Table_S1B-Unnamed_157

Genes (52): AURKA, B4GALT1, BAIAP2L1, BARX1, CARD11, CENPN, CNMD, COL18A1, CRIPTO, CXCL1, DOCK8, FLT1, GLIPR1L1, HMGA2, HSH2D, ICOSLG, IFI30, IL17RC, IL6, IRAK3, ITGA5, KIF18B, KNL1, LEFTY2, LIF, LOXL2, LPAR3, MCM8, MYOCD, NDC80, NLRP2, NRK, ORC6, PLK4, RREB1, SIX4, SOX17, SYK, SYNE4, TBX6, TBXA2R, TEK, TFAP2C, TGFBR3, TLR3, TNFRSF1B, TP73, TPX2, TRAF5, TSPYL5, VAV1, ZIC3
Column: mmc2.xlsx-Table_S1B-Unnamed_158

Genes (53): ABRAXAS1, AJUBA, ALX1, ARAP3, CD2AP, CENPH, CENPK, CHEK2, COBL, CXCL3, DOCK8, ELL3, FGF4, GATA6, GCNT4, GIP, GRB7, HCK, HHEX, HMGA2, ICOSLG, IL18, IL4R, IP6K3, IRAK3, ITGB4, KCNG3, KIF4A, LBP, LPAR3, LYN, MAD2L1, MYOCD, PIK3R6, SFRP1, SKA3, SMO, SOX17, SPN, ST14, SYK, TBX3, TBX6, TBXT, TCF7, TEK, TFAP2C, TGFBI, TGFBR3, TGIF1, TIE1, TNFRSF1B, VIL1
Column: mmc2.xlsx-Table_S1B-Unnamed_159

Genes (50): ANKRD1, B4GALT1, CARD11, CCN1, CNMD, EPCAM, EZR, F2RL1, FEN1, FGFR4, FZD5, GFAP, GJA1, HCK, HCLS1, HEY2, IDO1, IL17C, IL17RC, IL6, LCK, LEFTY2, MAD2L1, OIP5, PIK3R5, RAB17, SFN, SFRP2, SKA3, SPINK1, SSTR5, TACSTD2, TAF4B, TBX3, TBXA2R, TBXT, TCF7, TEK, TFPI2, TGFBI, TGFBR2, TGIF2, TIE1, TLR2, TNFRSF1B, TRAF5, TSPYL5, TTK, WDHD1, WNT3A
Column: mmc2.xlsx-Table_S1B-Unnamed_160

Genes (49): ARHGEF39, ARHGEF5, AURKA, COL18A1, CRIPTO, CXCL6, CXCR2, DIAPH3, FOLR1, GJA3, GJA5, GPX2, GRHL2, GRPR, H1-3, HCK, HCLS1, HFE, HLA-DMA, HSH2D, ICAM2, IL18, IL2RB, INPP5D, KCP, LCP1, MAD2L1, MYOCD, NRROS, PIM2, RCC2, SNAI1, SOX17, SPN, STRA6, TACC3, TBX6, TCF15, TFAP2C, TGFBI, TGFBR2, TLR3, TOP2A, TPX2, TRIP6, TTK, TUBA4A, UBE2C, WNT3A
Column: mmc2.xlsx-Table_S1B-Unnamed_161

Genes (46): AFAP1L1, APOL3, ARAP1, AURKA, CD300A, CHEK2, CLSPN, COL18A1, CRIP3, CRIPTO, CXCL5, GIP, GJA1, GJB2, H1-5, HCLS1, HDAC1, HLA-DOA, ICAM3, IL15RA, IL17RC, IL6, IRAK3, ITGA2, KDR, KIF11, KIF4A, NPFFR2, PKP3, PROCR, RGL3, RYR1, SLC7A8, SMO, SOX17, STXBP2, TBX3, TBXA2R, TEK, TGFBR2, TGFBR3, TLR2, TMPRSS2, TOP2A, TUBA4A, USP18
Column: mmc2.xlsx-Table_S1B-Unnamed_162

Genes (48): APLF, AURKA, B4GALT1, BAIAP2L1, CARD11, CDCA7L, COL18A1, CRIPTO, CXCL1, CXCR2, FOXM1, FPR2, GJA5, GJB2, GPC3, H2AZ1, HAUS8, HCLS1, HDAC1, HEY2, HLA-DMA, HLA-DQA1, HSH2D, IDO1, ITGA1, ITPR3, KCP, KDF1, KIFC1, LXN, NCAPG, OCLN, PAPLN, PIM2, PKP3, S100A4, SLC39A14, TBX3, TEK, TGFBR2, TGFBR3, TGIF1, TNFAIP6, TNFRSF1B, TP73, TRIM6, TYMS, ZFP36
Column: mmc2.xlsx-Table_S1B-Unnamed_163

Genes (49): AJUBA, BAIAP2L1, CECR2, CHMP4C, CIDEB, COL18A1, CXCL1, CXCL12, CXCL3, DBF4, FBN2, FERMT1, FOXA2, FSTL1, GJA1, GJB3, H2AZ1, HAUS8, HCK, HDAC1, HFE, HLA-DOA, HLA-G, HSH2D, HSPA1A, IL18, INPP5D, ITGA2, ITPR2, KNL1, LCK, LEFTY2, LTBR, NFKBIZ, NRK, PIK3R6, RAB17, SETSIP, SNAI1, SYK, TBXT, TEAD4, TGFBR3, TGIF1, TNFAIP6, TNFRSF1B, TNNC1, TP73, TRIM15
Column: mmc2.xlsx-Table_S1B-Unnamed_164

Genes (44): AJUBA, CABP4, CLRN1, CLSPN, CNMD, COBL, COL18A1, CXCL3, DMKN, DPEP3, EAF2, FLNA, GLI1, GPR176, HCK, HELLS, HLA-DPA1, HSPA2, IL6, IRAK3, ITGA5, KRT8, LLGL2, LPAR3, LYN, PRRX2, RNF212, SFN, SHC1, SLC7A8, SYK, TBXA2R, TEAD3, TERT, TGFBR2, TIE1, TNFAIP6, TOP2A, TP73, TRIM6, TTK, TWIST2, WNT3A, YAP1
Column: mmc2.xlsx-Table_S1B-Unnamed_165

Genes (46): AJUBA, CD300A, CRIPTO, FLT3LG, FOXA2, FOXM1, FZD5, GINS3, GPX2, HCK, HCLS1, HELLS, HEY2, HLA-DPB1, HSPA1A, IFITM2, ITGAM, KCNS1, KDR, KIF2C, KLK8, KRT17, KRT19, MICA, NRK, OCLN, OR52A1, PIK3R5, RBPMS, SERPINB3, SFN, SKA1, SOX17, SPATA31C2, SPN, SYCP1, TEK, TERT, TGFBR2, TGFBR3, TLR2, TOP2A, TRAF5, TRIP6, VCL, ZC3HAV1
Column: mmc2.xlsx-Table_S1B-Unnamed_166

Genes (48): AGTRAP, AJUBA, APOBEC3C, CD300A, CIDEB, DPEP3, FOXA3, FOXO1, HCK, HCLS1, HDAC1, HEY2, HFE, HLA-DQA1, HPN, IL18, ITGAX, KCNS3, KDF1, KIF2C, KRT18, PERP, PIK3R5, PROK2, RAB17, RBPMS, SALL4, SFRP1, SIX1, SLC22A31, SOX17, SUSD2, TEAD4, TEK, TERT, TFAP2C, TGFBR3, TGIF1, TLR3, TNFAIP2, TRAF5, TRIM6, TWIST2, UBE2C, VIL1, WEE1, WNT16, WNT3A
Column: mmc2.xlsx-Table_S1B-Unnamed_167

Genes (45): ARAP3, CCDC141, CD2AP, COL18A1, CXCL1, DDX39B, EAF2, EZR, FLT1, FOSL1, FSTL1, GATA6, GTSE1, HDAC1, HFE, HLA-DMA, HLA-DQB1, HPN, ICAM1, IDO1, ITGB4, KCNG3, KDR, KIF11, KRT19, KRT8, PIM2, PRSS21, RHBDF1, SCNN1B, TBXA2R, TEAD3, TEK, TEX15, TGFBR2, TGFBR3, TLR2, TMPRSS2, TNFAIP2, TNFAIP6, TOP2A, TP73, TTK, UCP2, XRCC2
Column: mmc2.xlsx-Table_S1B-Unnamed_168

Genes (49): APELA, ARAP3, ARHGEF5, CD300A, CECR2, COL14A1, CXCL3, DDX39B, FLT3LG, GUCA1A, HCLS1, HELLS, HFE, HHEX, HLA-DMA, HPN, HTATIP2, ICOSLG, ID1, IL17RC, IL23A, IRF4, ITPR2, KIFC1, KRT17, LCK, LIF, LPAR3, SCNN1G, SIX4, SLC39A14, SPN, SYCP1, SYNE4, TEAD4, TEK, TERT, TFAP2C, TGIF1, TK1, TLR2, TLR3, TNNT2, TP73, TRIP6, UBE2C, UCP2, UNG, ZIC2
Column: mmc2.xlsx-Table_S1B-Unnamed_169

Genes (45): ADAMTS20, ARHGEF39, CCL28, CENPH, CRIPTO, DTL, FOXA2, GLIPR1L1, GPX2, HDAC1, HFE, HHEX, HLA-DOA, HLA-DRA, HLA-DRB5, HSPA1A, HSPA2, HTR7, IRAK3, ITGA2, ITPR3, JPH2, KCNG3, KNL1, LCK, LDHA, LLGL2, PERP, PIK3R6, PPP1R13L, SFRP1, SLC1A5, TERF1, TFAP2C, TGFBR2, TIE1, TLR2, TLR3, TNFRSF1B, TRAF5, TRIM54, TRIP6, UBE2C, UNG, XRCC2
Column: mmc2.xlsx-Table_S1B-Unnamed_170

Genes (45): APELA, ARHGEF16, ARHGEF39, ARHGEF5, CCN1, CHEK2, FBXO43, FGF4, FOSL1, FOXA3, GATA6, GINS4, GPR176, H2AZ1, HHEX, HLA-DOA, HLA-DPA1, HLA-DRB1, HMGA2, HPN, HSPA1A, ID1, IKZF3, ITGAM, KIF15, LCP1, LIF, LPAR3, MYL12A, NFKBIZ, PROK2, RNF212, SALL4, SYNE4, TBXT, TEK, TFAP2C, TGFBR3, TLR2, TLR3, TNFRSF1B, TP73, TRAF5, TRIP6, VAV1
Column: mmc2.xlsx-Table_S1B-Unnamed_171

Genes (46): ALX1, CCL28, COL18A1, EZR, FGFR4, FOSL1, HCK, HELLS, HEY2, HHEX, HLA-DMA, HLA-DPA1, HLA-DPB1, HLA-DRB5, HMGA1, HMGA2, ID3, IRAK3, ITPR2, KIF18B, LAMC1, LEFTY2, LLGL2, MUC5B, OR52A1, PDPN, PROK2, SACK1H, SFRP2, SIX4, STIL, TAF4B, TEX15, TGFBR3, TGIF1, TK1, TLR2, TLR3, TMBIM1, TSPYL5, TYMS, UCP2, UPK3B, VAV1, VCL, WNT3A
Column: mmc2.xlsx-Table_S1B-Unnamed_172

Genes (45): ALX1, B4GALT1, COL14A1, FOXA2, FSTL1, H2AZ1, HCLS1, HEY2, HFE, HHEX, HLA-DPB1, HLA-DQA1, HLA-F, ICAM1, IL17RC, IRAK3, ITPR3, KIF18B, KLKB1, LCN2, LGALS12, LIF, LOXL2, MYOCD, NLRP10, PHLDB2, PPP1R13L, PROK2, SBK2, SDC4, SHC1, SIPA1, SKA3, SLC22A31, STRA6, TERF1, TGFBR2, TIE1, TK1, TLR2, TNFAIP6, TRAF5, UNG, UPK1B, VIL1
Column: mmc2.xlsx-Table_S1B-Unnamed_173

Genes (47): AJUBA, APOBEC3F, ARHGEF16, AURKA, CBX2, CLRN1, CRIPTO, CXCL12, ERN2, FOXA3, HCLS1, HDAC1, HFE, HLA-DMA, HLA-DQA1, HLA-DQB1, HLA-DRA, HSPA1A, ICAM1, IL2RB, INPP5D, IRAK3, KIF11, KIF4A, KLHL34, LCP1, LLGL2, LOXL2, LTBR, NCAPH, OSCAR, PIK3R6, QPRT, SIX1, SLC16A1, SMAD6, TACSTD2, TGFBR3, TK1, TLR2, TLR3, TOP2A, TRIP6, UGT8, USP18, VIL1, XRCC2
Column: mmc2.xlsx-Table_S1B-Unnamed_174

Genes (44): CALR3, CCN1, CD300A, FOSL1, FOXD1, FZD5, GJA1, GPSM3, H1-3, HCK, HDAC1, HLA-DMA, HLA-DOA, HLA-DQB1, HLA-DRB1, HLA-G, HNF4G, HSPA1A, ICAM1, ID1, IL23A, IL6, KIF15, KIF4A, KIFC1, LOXL2, LPAR3, LYN, PHLDB2, SPAG5, TBX3, TEAD4, TIE1, TLR2, TLR3, TMBIM1, TNNC1, TNNT2, TOP2A, TP73, VASP, VAV1, ZFP36, ZWINT
Column: mmc2.xlsx-Table_S1B-Unnamed_175

Genes (43): ARHGAP45, B4GALT1, CD177, CD300A, CHEK2, CLEC7A, ECSCR, ELL3, GUCY2C, H1-3, H2AZ1, HCLS1, HFE, HLA-DOA, HLA-DRA, HLA-DRB1, HMGA1, HPN, HSPA2, ID1, ID3, KIF15, KLK8, KLKB1, PDPN, PIK3R6, PIM2, PROK2, PRRX2, SACK1D, SACK1H, SMAD6, SMO, SUSD2, TACSTD2, TEK, TNNT2, TP73, TRAF5, TRIP6, TSPYL5, VCL, ZC3HAV1
Column: mmc2.xlsx-Table_S1B-Unnamed_176

Genes (42): APOBEC3G, AURKA, CCN1, CD300A, CECR2, CHEK2, CHP2, CHTF18, CXCL1, DDX39B, DOCK8, EZR, FLNA, FOXA3, H1-5, HCK, HDAC1, HEY2, HHEX, HLA-DPA1, HLA-DRA, HLA-DRB1, HLA-DRB5, HSPA1A, HSPG2, ID3, IL18, IL2RB, IRAK3, LPAR3, NRK, PHLDB2, PIK3R5, PROK2, SACK1D, SGO2, SNAI1, TLR2, TRIP6, UPK1B, VIL1, XRCC2
Column: mmc2.xlsx-Table_S1B-Unnamed_177

Genes (36): ADAM33, AJUBA, CARD6, CD2AP, CDT1, CENPI, CXCL3, DEPDC1B, FLT1, GJA1, HCLS1, HEY2, HLA-DPA1, HLA-DPB1, HLA-DRB1, HSPG2, HTR1D, ICAM1, ID1, IL6, IRAK3, KIF11, MYOCD, RNF212, SP110, SPATA31C1, TFPI2, TGIF2, TLR3, TNFRSF1B, TP73, TRIM15, TRIM25, TRIM6, VIL1, XRCC2
Column: mmc2.xlsx-Table_S1B-Unnamed_178

Genes (42): APELA, CCL28, CCN1, CD2AP, CHEK2, CLEC6A, CXCR2, ECSCR, EZR, FOXA2, H2AZ1, HCK, HCLS1, HDAC1, HFE, HLA-DMA, HLA-DQA1, HLA-DRB5, HMGA1, HNF4G, ICAM1, ID1, IL4R, IRAK3, IRF8, ITGA1, KIF11, KIFC1, LBP, MMP25, SBK2, SFN, SFRP1, SKA1, SLC2A9, SMO, SP110, SPATA31C2, SPN, TPX2, XRCC2, ZNF296
Column: mmc2.xlsx-Table_S1B-Unnamed_179

Genes (40): AJUBA, ARHGEF5, CARD11, CCL28, CCN1, GINS2, HDAC1, HFE, HHEX, HLA-DPA1, HLA-DQB1, HLA-DRA, HLA-DRB5, HLA-G, HSPA2, HTR3A, ICAM1, ICAM4, ID3, IKZF3, IL18, IL6, IRAK3, ITGA5, ITPRIP, KIFC1, KRT7, LCK, LPAR3, NRK, PLXND1, SOX17, TBX3, TLR2, TOP2A, TTK, TULP1, TYMS, UNG, ZIC2
Column: mmc2.xlsx-Table_S1B-Unnamed_180

Paper: PMC5236011 (part 13 of 14)
